Source: Rummagene, which extracts columns of genes from supplementary tables. Genes are given as human symbols even where the study used another organism, and not in the table's order.

Genes (2276): SIX1 BTN2A1 RHBDL1 ATP10D CXCL10 TTC9B BLZF1 IGFBP5 MYH16 MXRA7 CASTOR2 UBE2C HDAC4 EREG APOL3 FAM133B PAEP SERPINE1 SAPCD2 BEST1 MMD CREBRF PITPNM3 RASAL1 DHRS3 OPTN FAM135B TNIP3 PLD6 HPN INTS12 RUBCNL AURKAIP1 TBC1D3L CACNA1I AMOT SAMSN1 STAMBPL1 SELL IL34 LIMD1 TSLP FAM171A2 XKR9 EEF1A2 ADRA2A GAPDH RASL10A CCL4 ZNF195 NHS VEGFB HTR3E SLC35G2 IL11 ZNF140 COXFA4L2 ENKUR SCNN1A SLC11A1 VMAC ERGIC1 STUB1 ZNF766 SMIM14 SLCO4C1 CTNNBIP1 DNAJB4 BMP2 MYCN AIF1L DNAH6 GORAB ALDH5A1 SNAI2 RASEF RTN4RL2 SLC8A2 IFNA5 BLTP3B CALM3 PROX1 VXN ANKRD33B SNX33 ZC3HAV1 ALB RNF224 TP63 KLF9 DRAM1 LGMN HMSD ZNF675 SOX4 CAMK1 RTP4 RIPOR2 ZNF841 KCNJ10 ZSCAN12 GAS1 NDUFAF5 IKZF2 SLITRK5 SH3BGR ARID5A CLCF1 CLTRN SLC25A23 DNAJC6 TNFRSF21 ITPKB CMTM4 GDA TKT HS3ST3A1 CDC25C IDNK TMCC3 KDM6A LRRC37B PHF24 HNRNPUL2 RGS2 FZD7 CTSS PLEKHG6 SDC3 IFITM2 UBL4A EGFL6 ANO1 LUZP2 SLC6A12 GCA FAIM2 CASP8 FLT4 GRAMD1B TICAM1 NLRP3 FAABTP CLK4 ZUP1 NME4 FILIP1L DET1 CSF1 TRABD2B GCNT2 IL6 SYTL3 PHF7 CEND1 TROAP TNIK PRAF2 CENPA ITGA9 TAS2R1 TAC3 SRXN1 NIPSNAP3A TNFRSF1B NQO1 ACTR3B MYO3B MPP4 MRPS31 SP110 VEGFA ENPEP TMEM160 SLC22A4 NPDC1 SHLD3 NECAB2 MLST8 GPC1 LSM7 RAB8B AURKB MYL5 SMARCA5 IFNL3 CBLN3 BTN2A2 ZFTA ANO3 OAS1 SLFN13 SLC19A1 TRIM38 SESN2 NDUFB10 ANKRD13B AEN IFIH1 STAC3 SEMA6B SNX6 SYNM FOSB ANGPT2 PRR20G IRF2BPL ZBTB12 LMTK1 SLC37A1 CELSR2 SLFN12L TYW5 CNTNAP3C BNC2 AFMID PAPOLG PKD1L1 PTGIR ZNF354A ZBTB6 TDO2 STK11 PLAAT2 SLC24A2 DUSP4 RAPGEF3 OTOA COL4A3 LDHA TUFT1 SMTN FAM241A ASIC1 CFAP251 PLXNA2 GJA5 MTCL1 RAPGEF5 NEU4 ADM5 FOSL1 C17orf67 TAF4B RUNX3 JUN NUDCD1 ADAP1 SERTAD1 ERAP2 FOXF1 PIWIL4 PIF1 LHFPL2 INTS6L MRAP2 PLCG2 PTGFRN SNX1 FFAR2 CNPY4 ANO2 NDUFAF8 KCNN1 ENPP6 SLC25A28 PMP2 FRRS1 DUS4L PRR5 AMPD3 CRIM1 KLHL13 GABRE NFKB2 FXYD7 SHISAL1 HSPA14 CCNL1 C1orf21 ARMC2 SQOR SHFL SPAG5 NFATC2 PCDHB12 HMG20B KLF5 CHAC1 CARS1 CSF2 ZBTB32 PNP DPP4 SLC4A10 CALCRL HDAC9 UBTD1 NR1D1 CASP10 NDUFA2 ZNF358 RPL8 CRB2 MEP1B DNMT3A ZNF799 PTGFR QDPR CELF2 PTCH1 PRKCH PNO1 ANKEF1 ZNF563 DNAI3 FBXL16 PRC1 VILL NUB1 KCND1 CDCA8 TTYH3 ZNF124 RNF26 DUSP8 PTGS2 STAT4 DORIP1 ADAMTS20 RICTOR ZNF311 HSPB9 TOP2A MNDA MYC IFNW1 SDC1 AGTR1 SMIM11 HMMR PDE7B PLK1 USF2 IQGAP3 ACACA C4orf33 SLC26A2 ST8SIA4 PRRT3 SSTR2 UBA7 PHLDA3 NDRG4 GLDN ATP6V1G2 TP53BP2 F3 TUBB4B ARHGEF39 DPPA2 IFNB1 CCSER2 CREB3L2 ADISSP EDN1 CD101 PDK4 DBN1 APBA1 RAB6B RGS22 RNF157 NFIL3 CGAS PCGF5 BAMBI AFP TBX6 NMU OR2M4 HAGHL PXMP2 PRXL2B EXO5 PIK3R5 NME3 H2AZ2 GNG7 PTGER4 SWT1 IFITM10 IFNA10 MPZ FYB1 EPC1 NBEAL1 NUBP2 RGS4 PI4K2B ZNF280C CDKL1 CCDC194 CILK1 FOXC2 DYNLT1 PDZD7 BBC3 TMEM121 KCNT2 POLR3H RADIL TIMD4 UBQLNL MYL6B CYTH4 NOCT WHAMM ZRSR2 SALL1 TMEM59L CSPG5 CACNA2D1 F2RL1 PCDH7 CMPK2 RNASE7 CXCL3 PLA2G4A DDX60 PCDHGA11 ODF2 IL4I1 ABHD2 PMS2 OTUD4 PGCKA1 SACK1G P4HA3 BCAT1 DENND5A MYO5A ABCA9 ACSL5 ZSWIM3 THUMPD2 PCDHAC2 PALM PLEK ADCY9 BAZ1A WTAP DNM1 LGALS8 BANK1 CDC14A SPMIP4 CALHM6 DCAF11 ZNF14 KDR RHBDF2 NF1 CHRNB2 NCOA7 GABPB1 NEXN ZNF485 APBA3 CHCHD10 PCDHB11 IL10RA ZNF484 C16orf86 PCDHGC5 PAWR TSPAN19 CISD3 AKAP3 PLCXD3 BEST3 LCP2 BCL10 CMTR1 DENND6B HCLS1 RND2 SNTA1 PCDHB7 SAV1 LOC102724023 FAM167A CLIC2 F12 PATL2 KLHL3 INTS6 TUBA1A TLK2 JUNB PTPN2 SLC5A3 FGF5 KCNK5 THEMIS2 GPR176 SLAIN1 TMEM63B SLC7A7 IFNL2 TCF3 MFSD2A DUSP9 SETD7 BTN3A1 PINK1 ELOVL7 SLC27A5 RASGRP3 NFKBIZ MAP3K8 ATP5F1D NEIL1 TNFRSF19 CD22 TKTL1 PLSCR1 PI15 KRT7 BCL6B SPRY4 IRF5 SCARA5 TIMP3 GPSM2 SLC38A1 PPP2R2A ROMO1 VGLL4 TMEM40 SH3RF3 PTPRR DEPDC7 CPEB4 ACSBG1 CYP2J2 CCDC122 ZNF468 CYFIP2 CDK20 MLANA RIPK1 SPHK1 LMNB1 MYL12A ASPNAT RAB9A LRRTM2 GJB1 DDAH2 GAS2L1 AZGP1 MOSPD3 APCDD1L RNF207 NLRC5 PLEKHA6 S100A1 XAF1 G6PD HIVEP2 BIRC3 CCDC148 RAB39A HBEGF NKX3-1 TLR3 SOX10 SLC9A7 ARL14EP ZNF620 C8orf82 COL1A2 NFKBIA NUDT3 NOS1AP NAV3 SP140L AFG2B PSME2 KANK1 AMPH FAM135A DPM3 TPPP3 UNC93B1 OR2L13 ABCA13 KRT80 ZC3H12C NDST1 P3H3 SEMA3D RAPH1 PDXP PPP1R15A TMEM38B GAGE12E ARAP2 ZNF350 PATL1 CFB MSX1 AQP3 TULP2 SELENON SORBS3 NEK11 ASAH2 ZNF155 EGR2 HTR7 POGLUT1 TBK1 ALDH1L2 AGL ING3 CEP131 ZNF619 MICAL2 PNRC1 SDCCAG8 UBE2B FUT4 PIK3AP1 ROBO4 RIMS2 EPB41L4A FSD1L CCL3 PARVB ATP6V0E2 PELI1 PRADC1 PLCB4 B3GALT5 ONECUT1 ZFP36 MED13 CCDC74B ZMYM5 CT45A1 KBTBD8 ELL2 TCIM AIPL1 PLA2G4C ZNF219 GRAMD1C TFAP2C HERC5 ATP10A ANXA9 RAB3D SERPINB10 TSPAN2 LRIF1 S100B CLEC17A SHOX2 ILDR1 STX12 ABL2 FMO4 BST2 BMP6 MRPL24 TRMT11 AMACR MLXIP EGF TMPRSS5 MRGPRX3 IFI30 PRIMA1 SECTM1 FRMD4A STAT5A SPA17 GPR162 SLC34A3 IRX1 ZFAND2A FBXO39 ACP6 DDO CSAG2 FAM3B SLC2A12 C3 LONRF2 WWTR1 ZC3H12B IL20RB VAX1 TOM1L1 SPINK1 TIMM23B EXTL1 PRR7 ADAMTS6 PARP9 ARHGEF2 ABCA10 CFAP69 SLC27A4 EHD4 TBX19 ABCA5 PIWIL2 IFNA2 SSBP3 TAFA2 RYR2 PRKD2 LOXL1 STAT1 FHL3 USP43 FAM20C S100A4 ZMYND15 SCD SCN1B C2 IFIT2 TMEM268 PXMP4 PPM1K KCNAB3 RELB SUZ12 TJP2 YARS1 PKD1L2 ZNF451 SDCBP2 C4A PARP14 IGSF3 KLHDC7B TAF1D BRIP1 BCO1 N4BP1 LPCAT2 LFNG SOD2 CCNT2 CIMAP1B MITD1 IL12A FLRT2 POLR3C STK32B PRDM8 TNFAIP2 PCDH18 IFIT5 PML ROPN1B ZNF416 HOXB9 PDZRN3 SLC16A2 RNF213 ARC CBS B4GAT1 SPOCD1 STAC2 IFNLR1 HTATIP2 C6orf141 PCDH17 ITPK1 SAMD9L NAT14 CCDC174 GREM2 LCE5A FGFBP2 HLA-C RBM47 ASB11 PLAAT4 GBP1 KIAA0930 BIRC2 RCVRN IL18RAP PITPNM2 C3orf52 HCN2 SLC8A1 TRA2A ZNF19 ATF3 TDRD7 XBP1 SLC25A25 NT5C3A UNC80 TNFRSF10A ZNF461 ADAMTS15 MYLK3 OASL LRRC45 TACC3 MYEOV PHLPP1 ISLR SLC29A4 RBM7 MAP3K14 SLC9C1 SEMA6D IMPDH1 MB21D2 CPNE2 EAF2 CLEC11A IL1R1 ABCB11 SLC25A10 KNSTRN MT1X COX6B1 AKR1C2 APOBEC3D EPS8L2 CSRNP2 SIGIRR XKR5 STAT2 SLC5A9 LRRC73 SLC6A6 BTC SLC4A8 MXD4 HJURP NSMF GABRG1 ROM1 PBXIP1 LHFPL1 CEACAM1 LAG3 CREB5 ARMCX1 TBC1D22B RIPK2 SAR1A KNL1 SLC27A3 TRPC4 CXCL1 CGREF1 RTN2 TBC1D16 UQCC3 RNF149 FHAD1 ZNF572 CDHR3 LIF EIF2S2 FOXJ1 DNAJB5 CDR2L STX10 NHP2 DRC9 PRUNE2 MYNN HEATR9 CORO1A MMP11 ZNF681 HDX SPATC1L USP25 JPH2 CD83 COL4A4 PERM1 UTP15 TRANK1 TNFRSF9 WFDC1 GM2A H3C6 TNFRSF10B GBP5 HOMER1 FGF2 TRIB3 ZNF385B TIPE1 CBX5 PPP2R3B ZFP69B DNAI4 PTX3 OST4 SACS CTBS APOL6 SFXN3 ATP7B CYP1A1 GLI4 UNC13A ARHGAP11A RAC3 ABHD12B MYPN ZNF821 CD163 CD40 LTA ANO9 EBF3 SEMA4G DIRAS1 EEF1AKMT4 FTL APOL2 RCHY1 CHEK2 SYNGR3 CHST6 SUMF1 AURKA DACT1 CMTM7 RFK SLC23A2 EXOC3L4 LAMA2 LRATD2 AKNA SLC2A11 PPP4R4 C11orf91 ZC3HAV1L SCAND3 AP5Z1 VAMP5 CSRP1 HOXB3 FAM78B PAPSS2 ANGPTL1 IRF7 ZNF878 TMCC2 C6orf58 CHMP4C RTL9 BRI3BP CDK7 TIPIN DDX60L NBPF12 LCA5L ZNF433 COL2A1 NUAK2 PHACTR4 MAP1A SEC24A SYNGR1 CSAG3 IFI27 NUMBL LRP1 DEPTOR MX2 OSGIN2 NBL1 TNS3 HROB SOX8 SLC1A3 B3GALT2 OGFRL1 DNAJC25 CHORDC1 ZNF442 TAP2 NT5DC2 ATF5 ANKFN1 HSF2 NME2 GPR68 AMIGO1 KPNA5 GFRA1 BLTP3A PIM2 LZTS1 MRPL12 KCNJ2 ARL14EPL C2CD4A HLA-B PARP10 DDIT4 RSAD2 FOSL2 MINDY1 SIK1 C1orf226 TGIF2 ADAM12 BMAL2 AJUBA TMEM256 CFAP54 SNRNP25 PDLIM2 EFCAB5 SGCA DEPDC1 CYP20A1 GSN LRRN3 SNX16 GRPEL2 AKAP7 C3orf38 CDKN2AIP AHNAK IL4R LDHAL6B IDO1 MAFK MTMR11 USP53 SERF1B EPC2 LRFN1 CDHR2 IFIT1 HERC6 FGF1 CNOT4 DKK1 TLR7 AKAP5 CHST2 TBX2 FOXL2NB PIGBOS1 ATP8B3 SUSD5 APLF MCL1 SERPINA3 GATA6 PMEPA1 TMEM106A NEK2 COL22A1 BTG2 CETP TMOD2 TANC2 PTGER2 NFXL1 ASAH2B ADAMTS4 ZNF419 ARL5B VPS37D SAMD5 TMT1A CCDC34 RFX2 NACC2 GPR155 RAB39B GPR37 FSTL3 ASPHD2 OR2I1 BAIAP2L2 IQSEC3 SGMS2 ORC6 ATP8A2 SYPL2 PCDHB5 CPA2 RAB26 IFNA8 AK1 STX11 IFITM1 VWA1 TTC3 ARL2 TGM4 CDK2AP1 CHML EIF4EBP3 NKAIN3 ANKRD9 TOGARAM1 COQ10B CDC25B C1S MRPS34 CR1L KLF2 FSCN1 PLA2G12A ICOSLG QPCTL MXD1 AVPR1A TMEM217 BACH2 ZFHX2 BCL7C INO80D AFAP1L2 AFAP1 CAMK1G BTG3 KLHDC8A IFNA13 IQCE PYHIN1 ZNF428 NRP2 BTN3A3 NIM1K LTB LAMB3 CCR10 CD5L TTC27 ASPM ISG15 LIPC LHX8 SLC22A17 ZNF502 CA8 OTUD1 ZNF273 LRRN2 NTN3 KANSL2 SUPT20H NIN APOBEC3F UBE2S TRIM9 ZNF136 PRRG4 HEXD VKORC1 UCN2 GTPBP2 RGS20 ANKRD31 FNDC3A CTSE ZNF627 TNFAIP3 FGF14 LACTB SLC6A9 SH3PXD2A FZD4 PRR11 GTSE1 PAPPA2 PLEKHA4 BATF2 CD47 RAET1L HOXB4 ABTB2 GCFC2 SH3RF2 SULT6B1 NFKB1 MEGF8 PARP8 ZNF362 CCDC85C EFNA3 IQSEC1 PDZD2 RAMP1 HCFC1R1 OLFM3 WARS1 FREM2 SSNA1 VCAN ATP8B4 SMIM3 MYO1E CYTH1 PTPRZ1 FYB2 SIDT2 HLF CAT SLFN11 PRX MASTL DCP1A SLC35F1 MUC5B ADSS1 IFNA1 ABCD1 C1orf53 RUFY4 STON1 OSR1 SPAG1 HELB CCN2 PNPT1 PSMB9 IMMP2L VWA2 SMARCD2 HCAR3 MZT2B PCK2 MNT CCNA2 IFNA7 ITGB4 ANGPTL6 ZNF93 ZNF699 APOBEC3G IL6R TNFSF4 RPS6KC1 SESN3 PTPRE CRAT ADCYAP1R1 SCN3A MOB3C RNF125 FSBP DENND4A TRAF6 PKP1 GIMAP2 STARD8 MZT2A HAND2 RANBP3L HAS2 SPRR2D CA14 CA3 ANXA10 REL VASH2 ZBED5 ZMAT1 TEKT2 KIF20A IL24 KLHL6 LIPT1 BMF MAGEB16 IL1A KLHL38 C19orf18 NECTIN1 ELAVL2 GAB2 SLC18A1 SLC44A3 GATA3 PCBD2 TRIM22 WNT1 ALDH1A3 PCDHGC4 EXOC6 EFL1 MFAP2 LAMA3 SORT1 SH3BP5 SYT12 LAGE3 LRCH2 NEURL3 SLCO4A1 ZNF571 NRG1 TMEM150B CNTRL CNTN1 MMP13 TFPI2 ZNF697 SNX21 ZNF771 RNF19B LETM2 PRKCD SLC16A8 TLX1 RAB40B ID4 MARCKS UBE2L6 MXD3 CYP27B1 THAP10 TIFA SEMA3G RNF6 NPTXR PYROXD2 TNFAIP8 C1QL4 SLC15A3 CXCL8 KLF10 CD163L1 KRT17 NAA38 GRIA2 CH25H GDAP1 B3GNT2 HSH2D CERK SERPINB2 BEX2 PAX3 TYMP HIP1R ZNF773 EED SAMD9 CBX6 IFNE MMP16 LRRC37A RNPEPL1 FAM184B C19orf12 KIF6 HCAR2 BRINP2 UQCC5 IFNA17 LAP3 NIPAL3 PAIP2B NRBP2 OLFML2B AKAP12 FKBP2 ECM2 LGI3 TRIM67 DACT3 BUB1B RFFL MIER1 CCDC59 IL32 XRN1 SACK1D FAM117B CLEC18A LRP2 PPP1R14B CCNB2 ALKBH7 ZNF469 DTX3L TRIB1 SPATA1 TRAF1 AHNAK2 WASHC4 TRIM26 CACNG8 SGIP1 ZNF506 DSTYK SLC6A15 PARP12 RNF138 CFAP57 CACNA1D CCDC106 GBP4 ST8SIA5 FHOD3 BOLA2B KYNU SCN9A KMT5C UPP1 B4GALT5 DYRK3 PRRT2 USP15 ITGA5 CSGALNACT1 TFAP4 VASH1 LSMEM1 RNF150 CYLD PKNOX2 PLPPR2 MAVS CHRDL1 SLC27A6 FITM2 SEMA4A WDR75 TMEM229B CBX2 PCYT1B USP18 ABCA2 CLEC4M CLK1 TEKTIP1 ZDHHC13 PPEF1 PON1 GNG4 LGALS9 LRRC15 LMO2 ISG20 LINS1 GDPD1 GNB1L RRAS2 FABP7 COLEC11 NPIPB9 IKBKE DUSP16 NBN IFI44L REEP2 NUDT8 PRAG1 GASK1B APOL1 MEGF6 NEURL1B SIGLEC9 CENPE IL7 ISYNA1 KREMEN1 CCNF REEP6 ZNF613 HDGFL2 PRSS27 TMEM178B SAMD1 THEMIS PLEKHB1 DSC3 PPM1F GDF11 TNFRSF12A CALHM5 CENPF ARHGAP30 PSPN SLC2A13 CDC20 FTH1 MAGIX PCYOX1 RFX3 CYP27C1 CYB561A3 ENTHD1 ZNF674 PAPPA PLP1 DGKE CGNL1 ANKRD30B NOVA2 KIFC1 NUDT1 ZNF189 PTBP2 CTXN1 PMAIP1 HTN1 MAFF IL27 TAF1A BEGAIN HOXD3 ACSM5 CLDN4 FAS WDR86 HSD11B1L TNFSF13B CLCN2 SPRY1 TNN CD38 P2RY12 NOTCH3 S1PR5 HSPA6 SH2D1B LSR GMPR KCNMA1 PLCXD2 SAMHD1 DLL1 PANX1 DHX58 EFR3B MAPK10 TMEM200A STC2 GBA3 NPFFR1 NOC3L TNF KCNH8 PLEC SP100 ODR4 GAMT TRIM48 TRPC1 TXNL4B ZDHHC23 CXCL11 AOX1 SRGAP3 SCNN1G MYRF ABCB1 PALM3 RAB30 INCENP RHD KIF14 TRPV4 ZMIZ2 SIX4 SKIL MAF MOBP HNF4G PDK2 NAMPT ACKR4 FAM78A HR GSTA4 ELF1 ADAMTS17 RHEBL1 BMAL1 SDR42E1 MAMSTR YY1AP1 SLC12A7 SRPK2 MAZ MYH10 PRLR ZNF763 MRPL39 PRRT1 MAP2K6 CDK19 ATPSCKMT TNS1 PLEKHG4B TNFRSF11B GRHL3 SCUBE3 PLK3 DBP MAPK8IP1 CCL3L1 ZNF382 NCR3LG1 SHISA4 UGT3A2 HLA-E MTHFD2 CRIP2 NAPA IL21R H2BC9 ZC3H12A ZNF430 MEX3A SLC16A9 MTCL2 TMEM62 LIMA1 BAIAP2L1 LRFN5 GPM6B PAX5 TNFAIP6 TXNDC5 PLXNA4 STOX2 TMEM161A C21orf91 KPNA2 E2F7 ENTREP1 IFI6 IGFL4 IL15RA ADM2 ZCCHC24 AMOTL2 MLIP SLC45A1 ZNF334 EPHA4 TANK PDCD1LG2 MICOS13 CCNB1IP1 CCDC107 GAP43 LMNA SRFBP1 OPHN1 PLEKHF2 SHROOM2 MORC3 CFAP73 KLK10 CASZ1 LCA5 CTSO LIPE TMT1B C6 S100A6 LONRF3 SLC30A2 ALDH4A1 CCDC78 NMI CDH4 PDCD2L MAG SH3RF1 FOXD2 CCDC68 TNIP1 RND1 AKR1C3 CHGA EDNRA FCMR NUPR1 NFE2L3 POLR2L MARCKSL1 CYP51A1 PSME1 IL15 ATP4A LRRC49 ARHGEF9 ERICH3 CCDC181 PWWP3B CITED4 ZNFX1 CSRNP1 SHC3 ZC3H12D ETV7 FAM81A PYGB LDAF1 CP GTF2B RPS2 IL36B EPSTI1 TENT2 TSPAN11 RAB3IP ADPRM TTYH2 IL16 C4orf54 CASP4 RBP1 PPP1R1B GPR19 IFITM3 KIAA0040 ZNF804A LURAP1 HFE JAM2 CCDC146 TGFA VCPKMT SRGN FOXA3 IL1B TRIL NIPAL1 MAOB OLFML2A CHST3 IL17D IFRD1 CPED1 CMBL IQCB1 IQGAP2 NFKBIE SSBP4 ROPN1 RASGEF1B TBC1D3D METRN ZPLD1 SYDE2 CAVIN1 SLC9A4 ARL2BP EPHB3 DDIT3 LRRC20 ZNF582 CA13 TMEM38A CYP3A5 BCL2L14 IL23A CASP7 SEPTIN1 TRIM69 TUBE1 STK40 GPBP1 GFPT1 AGBL2 PIMREG PTHLH GREB1 ANKRD1 SELE ORAI2 BMP8B GTPBP1 ROGDI FGF12 BCL2A1 NCOR2 CDK17 NCF2 SMAD7 ARHGAP33 ASNS BCL2L13 LDLRAD4 CEBPG IFI44 TP53INP2 AADACL4 SLC41A2 ZHX2 MKI67 PRICKLE1 IRAK2 EPHB4 OAS2 CPEB3 KCNN4 POU2F2 HARS1 TRIM5 RBM43 CDH18 RNF130 HTR3C ST8SIA1 ZNF695 SDC4 PNLIPRP3 NECAP2 IMPA1 SPTA1 L3MBTL4 SYNPO2 ARHGAP27 IRF2 SLC2A6 HSPBAP1 TRMT13 RIMKLB IFNA21 C22orf23 IGFBP6 CCN1 INPP5F MEGF9 SERPING1 EEIG1 CCDC117 ZHX3 ITGAM CD274 PCDHA6 FRAT2 HELZ2 GPM6A WFDC5 TUT7 HMGB3 ANTKMT RGS14 YPEL3 SNED1 ADGRE1 SLCO5A1 ZNF724 MYD88 RBM39 RAB27B LURAP1L SDSL STAP2 SDK2 AKNAD1 KIF18B H2AX MRPL36 ANGPT4 KLF4 HES4 ENDOG PTPRC ARID4B FRMPD3 RNF114 BACH1 GNB3 SH2D5 DAG1 NCAPD2 KPNA7 IMPA2 SLC33A2 IL18BP LMTK3 FLYWCH2 DTYMK VAT1 AKR1C1 FADS2 KICS2 AIM2 GLT8D2 WNK4 KLKB1 DEPP1 PSMB10 LRRK1 MRPL34 TLR1 PUS7 ANKRA2 CCDC167 TRAFD1 CMKLR2 EBI3 DLGAP5 PARD6A THRA PTPRG FXYD3 PSRC1 PIP5KL1 SPATA31A1 ZNF670 IL12RB1 IL18R1 LRRC75A ITGB7 MT1E ZNF185 SLFN5 CARD16 ZNF543 RPUSD3 GATM AEBP2 SPAG9 LAD1 CPT1C KYAT3 FAM43B MAP3K7CL IL1RN GCNT4 BIRC5 IGIP CSF3 U2AF1 ZNF441 RNF144B CD34 UBE2Z SAC3D1 SCARA3 GCSAML SOCS1 ZBED6 IL17RD PHF11 TPD52L1 FZD2 NRG2 SOCS7 INKA2 DDX47 NOD2 H3C8 SP140 MTF2 ZSCAN16 REEP4 FBXO2 PDP1 IFI35 ACTN2 CTXND1 DAPP1 TRIM21 PLEKHH1 TRIB2 CCL28 FAM222A ZNF254 SERPIND1 MACROD1 DENND3 FAT3 C1R PLA1A PINLYP HSCB ZMIZ1 UBA6 UBN2 ZDHHC12 H2AC11 RXRG PDGFRL TMEM232 C3orf18 MMP15 GARNL3 C3AR1 IL22RA1 TSHZ1 KIF26B HSBP1L1 ACE2 LRIG3 EN1 HRH1 SALL2 TNFSF10 ZNF844 MNX1 MAPT GRIP2 ACKR1 CHMP5 GNAO1 SEPTIN6 IFIT3 ADGRA2 AKR7A2 ARHGAP29 SLAMF7 ATP5ME VANGL1 ZNF267 HTR4 ZSWIM4 SPATA13 PBX1 KDM6B IFNL4 MAP4K3 NKAIN1 MPG HLA-A B2M PPP3CC TRIML2 MSANTD3-TMEFF1 MOGAT1 ACHE ADPRS CACNA2D2 SOX2 CCDC124 SLC29A2 KCNA2 SHROOM3 WDR54 ACER2 DNAH7 DKK2 IFNA16 CPNE8 NID2 PTGER3 IL7R PTMS GNAZ VEGFC EGR4 SERPINB8 VCAM1 CPEB2 TUBB2A FMNL1 MREG CXCL16 LAMA1 TTC39B ALPK2 DDAH1 ZNF829 HOXC9 TSSK3 SOX30 BEX1 HMCN1 BRAF FBXO6 PPP2R5D FOXA1 RASGRP1 JPT1 TAGLN RERGL CAPS SLA TCF7L1 RPS6KA4 SMURF1 ZIC1 TRIM59 OAS3 N4BP2L1 TYW1B MLEC NUSAP1 GADD45B EHD3 SV2B GPHRB ALOXE3 TLE3 CCNJ CCNB1 CEBPB RNF19A SLIT2 ICAM1 BTBD2 TAF10 ARL4A NR5A2 FNDC4 NINJ1 RIGI MLKL EXOC3L1 KIF20B INHBE GPC6 GLP2R SSUH2 FOXD1 NR4A3 MOV10 ZNF44 UGCG TRIM36 ADAMTS12 HELQ ZNF610 CTH NRGN KMO FAP H2BC18 CENPS HDIP1 TOE1 TET1 YBX1 CASP1 ATP2B4 AZI2 PSMB8 JAK2 TYRP1 CHRM1 THAP9 NRCAM PREX1 CHADL LAMC2 CDCA3 R3HCC1L HLA-F IFNL1 PLXNC1 RPL7A MOV10L1 RSRC2 SLFN12 PTPRF PRPF39 PHF19 DCT PXN NAT1 ADGRF3 CRHBP RGMA CCL5 CACNA1A TAPBPL MT-CO3 LEF1 MAGEA2B GPC5 DMGDH OPN1SW DHRS13 ERN1 PCDHGB7 CDC20B NECAB1 FAT1 DMRTA2 EPB41L1 TTLL6 NMB ZSCAN26 TLE2 CCN4 GADD45A DUSP5 MICB SLC16A4 GBP2 ERBB3 WDR91 HCN3 QPRT GCH1 SOX12 ROR1 UVRAG GMNC KIF5A POLR2F GCNT1 ADGRG1 FDCSP CHST1 SMTNL1 FOXL1 UBALD2 GAGE2A ZNF583 SLC30A7 TAMALIN GBP3 CLEC2D TNFSF18 MIDN B3GNT7 MED12L MBP CNIH2 OMD SLC16A6 RIMKLA EPOR TTC39A ZNF75A TPX2 PKHD1L1 ESYT1 ARHGAP9 PFDN6 CCL2 GRB10 TRIM2 MCF2L2 FARP1 ANKRD26 CCL20 ABCC9 ZNF222 FAM167B NRIP2 YPEL2 BCAR3 CCR1 PPA1 KIF4A IER5L FNDC10 PACSIN3 TMEM81 CFH TRIM63 IRF1 TAP1 HOXB13
Column: Table1.xlsx-LN229vsLN229_NDV_deg_all-Unnamed_12

Paper: PMC12053153 (part 2 of 2)
